Source: Rummagene, which extracts columns of genes from supplementary tables. Genes are given as human symbols even where the study used another organism, and not in the table's order.

Genes (5): ACKR2 UBA7 DIO3 MAB21L3 DIO2
Column: 41598_2022_Article_10358.nxml--ID; 41598_2022_Article_10358.nxml--Dataset_ID
Caption: KNN variants based on the research datasets are presented in Tables 2, 3 and **4**  Recall (%) comparison among different KNN variantsD1D2D3D4D5D6D7D8Average

Paper: PMC9012855
